Paper: PMC9245581
Gene lists read by software from the paper's tables and supplementary files (Rummagene). Names were converted to human gene symbols, whatever the organism studied; row order is not kept.

Column: oncotarget-13-28250-s002.xlsx-Supplementary_Table_2-Unnamed_1
Genes (984): ZFAND3, PLCG2, EXOC6B, CBLN2, VWA3B, POSTN, FOXQ1, GPC6, PLAT, SLC39A8, ANO3, CCSER1, PAPPA, GRIK1, COG6, SHISA9, BFSP1, PGCKA1, AP4E1, DDX1, PEX14, IZUMO3, KIAA1217, PIEZO2, GPHN, GPR88, IL36G, DHRS3, SERP2, CDKL2, TOX2, CADPS, ADAMTS2, SPSB1, ATP11A, SCGB2B2, RUNDC3B, PAG1, NAV3, FA2H, AP3M2, CKM, TRPC4, RASGRF1, BMP2, IFTAP, CCDC13, ADTRP, SLC5A12, ACOT13, ZNF700, AKR1C3, PCDH18, ZNF316, TPCN2, ABTB2, GOLM1, NALF1, H3-3B, DENND1A, SLC23A2, PATJ, CAPN3, PTPRU, LBH, AOAH, DAB1, ETAA1, SLIT2, HAS2, SPTBN1, DACH2, KCNF1, LRFN5, GRID1, KCTD8, JAZF1, SLC10A2, SGCZ, F2R, LRRN2, GNAO1, CEP70, PTHLH, SLC28A3, GPIHBP1, SEMA6A, OR2M2, RAB12, DHX35, CACNA2D4, ASCL1, PTGS2, GABRA5, NOS1, RGS6, ATP23, WDPCP, BEND7, MAN2A1, DTX1, ADORA1, PLXNB3, TNR, HTR2A, TRPM3, HS3ST3A1, MSRA, MAP2K4, ENOX1, RHOBTB3, HES1, MAGI2, RBMS3, ANKRD44, CARM1, TMEM51, TNKS, PLXNA4, CACNA1A, PLPPR4, SNX6, COL9A3, DSCAML1, MAML2, TNPO3, TPK1, CACHD1, MAP3K4, ACAN, POU6F2, COL22A1, TRHR, CCDC141, PRKCI, RNASE6, SPTB, COG2, SHOX2, PSMG3, CALN1, GRM7, ATIC, GRK5, SLC26A8, CD53, NSUN7, CP, PRKG1, TENM3, NAA35, APOBEC3G, C1orf21, DCLRE1C, AEBP2, HUS1, ANK2, DEDD2, COL4A1, SORCS2, GAL, PRKCA, ZNF385B, NEK2, SLC26A3, MRFAP1, ADGRA3, RASEF, DAZL, NAV1, TKT, NDRG1, CD3E, CADM2, VEZT, KATNAL1, SP110, CHCHD6, SDK1, POU2F2, PAPSS2, BORCS8-MEF2B, STARD13, LIPA, ENPP6, ZNF432, MGAT5B, PHACTR3, ETV3, CNNM1, CDH12, CRTAC1, ZNF566, SSBP2, TMEM114, ARL6IP1, CLIP1, CNGA1, FN1, TMEM14A, PTPRG, GRIN2B, TRHDE, CADPS2, IPCEF1, PRLR, GPRIN3, OR52M1, CLDN14, SDC4, TUSC2, EFCAB5, KCNIP4, ASB5, UQCC1, CYP2E1, FEZ2, BATF, SLC36A3, NTRK3, ZNF496, PKNOX2, PES1, PFDN4, GZMM, CPT1A, DNAJC27, ERBB4, PCDH15, FAAP24, CFAP20DC, GPD2, GPAT3, SLC35E4, KCTD5, SORCS3, ANGPT4, C6orf62, ASTN1, ASPNAT, KCNE2, AKAP7, TNS1, ATPSCKMT, NRDC, MXRA7, FRS2, SCARA3, FRMD4B, PID1, TXNDC11, NOC2L, PALM, CARD11, NBEA, CEMIP, ATP2B2, ZBTB20, TOX, TEC, OR2Y1, RASGEF1B, GML, POMP, FAM120A, BMPR1B, RIMS1, DAPL1, CACNG3, COX15, EBF1, SLCO6A1, RETREG1, KCNMA1, KSR2, FOXL2NB, DOK6, PIEZO1, SMOC1, ZIC5, PFKP, KIFBP, CTDP1, NEIL3, SLC9A9, SALL2, SMARCD3, KLHL29, RHOB, IL2RG, PPP2R2A, CDH20, ANKS1B, SYBU, IRX4, ARID1B, SHROOM2, AFF3, GNB5, ADGRV1, OPN3, AQP1, MYH10, TOP3A, MAP3K7, MPPED1, ACTR3B, DCHS2, BRSK2, FUT9, RET, ADGRB3, THSD7B, PRKAR2B, IL37, COBLL1, CABP1, STAG1, GALNT17, SYT6, PPM1H, PDE11A, MFHAS1, EPHB2, SPOCK3, TSPAN13, PRKCQ, EPHX4, NXPH2, CYB5R5, TMPRSS15, FREM3, NFE2L3, ZNF382, FGF14, AGBL1, DEPTOR, NLRP13, BET1, MTERF1, GEMIN8, RFX3, NTRK2, SV2B, AKAP6, COPZ1, NR3C1, AADAC, LMO1, SP140, CDH2, KLHL5, CLC, SUV39H2, LYPD5, CACUL1, GALNT14, PANX1, SLC1A6, TLK1, DAB2IP, TSHZ2, TXN, CNTN4, CHAMP1, SLC8A1, SLC7A8, C3orf70, IQSEC1, COPRS, NCOA2, CLEC14A, SAMD13, CBLB, CSMD1, IQUB, MAD1L1, GNA14, FSTL5, EVPLL, SIDT2, GDF1, DYTN, CACNG5, PCSK7, PAFAH1B2, NPS, SPOPL, ENGASE, GRM3, DNAJC5G, KIAA0040, DPP6, DCTD, SLIT3, DCDC2C, KIAA1755, ZNF777, RPTOR, ELK3, TMEM132C, THSD7A, EXT1, GLB1L3, PTN, MAP3K13, SNTN, PPP1R2, IL1B, PIK3C3, STAB2, ANKFN1, TPRG1, SALL4, SLC35F3, HTR5A, PYDC2, C20orf202, HELQ, LRP1B, ZNF385D, VSIG10, UBXN2B, FAR2, PADI2, EXO1, CRTAM, GPC5, PPP4R2, ENTPD7, XYLT1, ZDHHC21, PARVA, MTPN, ZNF57, HIBADH, DDIT4L, WFS1, VRTN, EMX2, GALNT15, IRX3, PIP5K1B, GJA5, CD84, CLIP3, ICAM3, COMMD9, KCNJ6, SLC7A7, OSBPL10, CAMK2D, ZNF804B, SH3BP5, MTX3, SLAMF8, PCCB, ALDH1A2, UST, CAPN5, FYB2, ITGA1, ITK, NGF, FILIP1, GEN1, USH2A, SACK1A, CASP8, NDP, DYSF, VWDE, CMTM8, RYR1, KCTD1, BACH2, GANC, CADM4, CDKAL1, ANK3, HTR7, PPARG, ERAP1, AR, AKR1B1, GABRB1, MINDY4B, VTCN1, ADARB2, NDUFA12, COX20, PTPRD, NPAS3, TMEM200C, DMAC1, BCHE, RCL1, MB21D2, AGPAT4, HTRA1, ADAMTS15, SLC35B3, DCDC1, CAMK1D, PCDH10, RXRA, L3MBTL4, CACNB2, PYGO1, POGLUT3, RORA, SHISA6, EN2, KCNIP1, MYO3B, ABCA4, NUDT11, CHN2, LYZL1, NREP, POPDC2, BCAS3, FRMD4A, PNLDC1, RORC, TAFA1, ATP8B1, PARD3B, CACNA2D2, COMP, MAG, UMODL1, VCX3A, PDX1, BCOR, TTC17, SETD3, LHX2, ZAP70, CLMP, TMEM91, ANO4, SPATA13, MOB3B, SMG1, USP47, RTKN2, GALP, TENM1, KCNJ11, PLCH1, PLA2G4F, CCDC91, WWOX, PCDH7, ATP10A, NEFL, TFAP2D, ZSCAN5A, APAF1, MSH6, ATP8A2, TIAM2, ABCB1, CD47, GALNT10, WASF3, SLC6A17, NR4A2, LPL, NKAIN2, MET, SMARCA4, MAPK10, ITGB8, SPAM1, MCTP2, DCC, RIC8B, USH1C, CYS1, SLC1A3, PTK2B, TBC1D31, ARSB, PDE4B, LSAMP, EML6, SLC36A2, FUBP3, MTSS1, GABRG3, CGNL1, HNF4G, NME1-NME2, WDR62, MMP26, SALL1, LARP4B, SOCS5, FGF18, PXDNL, NEUROG3, PDE8B, NRXN3, SRRM4, ITPR2, PER2, FAM133A, WSCD1, CTNNA2, SGIP1, FRMD3, NOS1AP, PDE1A, NAP1L3, TMEM232, CORIN, DEFB112, ARHGAP18, CIMIP2C, HTRA3, ZFP42, TMEM132B, ST18, SH3PXD2B, SLC13A3, RBM20, PACRG, LRRFIP1, BCL2L11, SLIT1, IKBKB, RAN, WNT4, FER, ZNF438, ENTPD4, ZFAT, ZMIZ1, ZNF175, YTHDC2, LAMA5, CLYBL, TMEM132E, ANKRA2, TENM2, ZFPM2, SVOPL, SPON1, GSE1, RIOK2, RAB11FIP2, ADRA1A, CDH15, NRG1, RRP15, PRKCE, GLT1D1, PIK3C2B, ARL3, CLDN16, KREMEN2, LIMD1, CDH11, PALM2AKAP2, ZNF169, TRIM5, MBNL1, KISS1, TMEM255A, AFG2B, OR2B11, CUX2, NLRP4, TRIB1, DDX49, CHODL, PRDM7, AACS, SPTLC3, IGF2R, GABRR2, EXOC4, CAMTA1, ABTB3, RAB11FIP4, ELOVL6, MMP20, SIK3, SIAH1, PRR5L, FZD10, HSD17B4, ZCCHC4, CHCHD5, STARD8, CNTN6, RRM2B, CCR8, ATXN7L3B, PPP1R3A, CD99L2, LRRC8B, PIKFYVE, RSBN1L, AKR1C2, ZXDB, GLRA1, CLSTN2, TMEM209, INSR, BANP, SCARB1, TESMIN, ATG7, SULF2, GRIA2, GBP5, SIM2, MYCT1, ICE1, EN1, VIP, MACROD2, NAV2, EPB41L4A, TNP1, RAB7A, NQO2, HUWE1, ID4, DMD, DCAF8, NPPC, CYP1B1, TTLL7, UPF1, PDE1C, FCRL5, SMAD3, C4orf50, GCLC, RPH3A, TBX3, PLCB1, MYT1L, RALGPS2, ADCY9, WDR72, CNTLN, ALDH5A1, KAZN, SPRED1, FBXO33, PPP3CA, FRMD1, C1QTNF1, USO1, MATN1, NMNAT3, CPPED1, SYT1, WDR41, STK31, EPHA7, IFT122, DOCK5, METTL13, THSD4, SIPA1L2, RAP1GAP2, MMP2, EDEM2, LTF, SYT4, CDCA8, GPR12, EPHB1, EIF3E, TTC7A, NTSR1, OSBPL5, CIRSR, AKIRIN2, PDZD2, PCLO, CRPPA, SOCS3, NYAP2, MGAT4A, C1orf226, COL10A1, PDC, GALR1, B3GALT1, CDH10, ZFP64, CTIF, SLC28A1, CD44, BIRC3, CLVS1, ASTN2, PLCL1, PPP1R1C, S100Z, ST6GALNAC3, PARVB, WNK2, RBFOX1, NLGN1, NFATC1, FLRT2, HAPLN2, DSC1, LIG4, TGFA, STOX2, LRRC4B, CYP39A1, UBASH3B, NUP210, FGF6, NEUROD6, SGK1, ANKRD60, ATP2C2, HMGB1, PTPN12, SMYD3, DKK3, GRIK4, POLB, TRAPPC9, FBN3, YBX3, OPTN, MEI4, NTMT2, RPS6KA2, PAX6, SLC6A15, GUCY1A2, CRBN, TMEM184B, DZIP1L, SPPL2A, HIGD1A, MECOM, PLS1, RRAGC, FHIT, CPA6, LINGO2, SPICE1, GFOD1, MIPEP, ZNF622, PDE10A, CDH13, ZMYND8, CRYL1, MLLT3, ST8SIA2, MGMT, SIDT1, CPS1, GABRA3, FBLN1, WDR86, GRID2, SH3BP4, SLC12A1, AGAP1, CCL26, CACNA2D3, G3BP2, THRB, FHL2, HS1BP3, SLC7A13, SIRT5, TNN, GPAM, TAF5L, LEKR1, TPPP2, MED12L, TCERG1L, ZNF106, RAD51B, BNC2, OCM, TMEM178B, SYT10, ATP6V1H, MARCHF1, UBL3, TIGAR, DDX60L, RGS17, TMEM132D, DGCR2, VPREB1, FLI1, ALDH7A1, CARS2, TRAPPC5, SORBS1, VCX2, F2RL1, HPGD, GTSF1L, SLC2A3, SNCAIP, GREM2, KSR1, P2RY14, BMP6, PCGF6, FAM110B, SLC38A8, SNRPN, TUBA1C, TTI1, DYM, FIBIN, PASD1, LRRC27, SLC5A11, ART3, CRIM1, LDLRAD3, C9orf85, NTM, FBN2, PPCDC, GPR155, MAML3, UNC5B, APBB1IP, RASGRP3, ASPH, HPS1, PROP1, PCP4, ZNF567, UGCG, TYW2, ARHGAP26, IDO1, FAM53B, SLC24A5, CAAP1, TRIM67, SPARCL1, ERC2, CNBD1, PCDH20, GPR6, PDGFC, BOC, EXOC2, ALPI, VPS39, CFAP44, AFAP1L2, TLE1, CCER1, ASB15, STARD3NL, TRIM60, PIGL, ARHGEF7, MEF2A, SARDH, ATP13A5, AKAP1, TSN, DCAF12L2, RIN3, PLXNA1, PLA2G5

Column: oncotarget-13-28250.nxml--Gene
Caption: provides further validation of the participation in metastasis for 20 metastasis influence genes (see **Table 2**)  Role of the metastasis influence genes on the metastasis regulatory network, their expression in models of metastatic breast tumours and their association with distant metastasis-free survivalARBACH2CALN1CDCA8CLEC14ACOL10A1COMPEBF1EN1EN2EXO1FLI1GNA14GPIHBP1GRM7L3MBTL4LHX2LRP1BLRRC4BMEF2AMETTL11BNEIL3NEK2NFE2L3NMNAT3NR3C1RP9PRPS6KA2SALL4SMAD3SMARCD3SMYD3SPARCL1STARD8TMEM132CTNS1TSHZ2TUBA1CZNF385D
Genes (38): L3MBTL4, SPARCL1, NR3C1, LHX2, BACH2, EN1, COMP, TMEM132C, NEK2, GPIHBP1, SALL4, CLEC14A, COL10A1, TUBA1C, SMYD3, GNA14, CALN1, MEF2A, TSHZ2, RPS6KA2, ZNF385D, AR, NFE2L3, EBF1, EXO1, GRM7, FLI1, NMNAT3, STARD8, NTMT2, TNS1, SMAD3, LRRC4B, CDCA8, SMARCD3, NEIL3, LRP1B, EN2
